Paper: PMC8195237
Gene lists read by software from the paper's tables and supplementary files (Rummagene). Names were converted to human gene symbols, whatever the organism studied; row order is not kept.

Column: DataSheet_1.docx-1-Gene
Caption: and quantified using a Nanodrop spectrophotometer (Pultton P100+ type) and RNA gel electrophoresis ( **Supplemental Table 1**)  Click here for additional data file
Genes (7): ACTB, GSDMD, IL10, IL18, IL1B, IL6, NLRP3
